Paper: PMC11304137
Source: Rummagene, which extracts columns of genes from supplementary tables. Genes are given as human symbols even where the study used another organism, and not in the table's order.

Column: tlcr-13-07-1481.nxml-Table_2-Group
Genes (5): PIK3CA NFE2L2 OR2T34 ZNF236 EGFR

Column: tlcr-13-07-1481.nxml-Table_2-Predicted_driver_genes
Genes (10): LRRCC1 EGFR TRPS1 BRAF KRAS NFE2L2 CHD3 USP29 ERBB2 INPPL1
